Paper: PMC4596003 (part 2 of 4)
Gene lists read by software from the paper's tables and supplementary files (Rummagene). Names were converted to human gene symbols, whatever the organism studied; row order is not kept.

Column: NIHMS64791-supplement-Supplementary_data_4.xlsx-Data_4-Unnamed_55
Caption: supported by boundaries of CNAs detected by SNP arrays, confirming 69% of the events (**Supplementary Data 4**)
Genes (1967): AASDH, AASDHPPT, ABCA13, ABCA5, ABCC10, ABCC3, ABCC5, ABCC9, ABCG1, ABHD18, ABHD3, ABLIM1, ABLIM3, ABTB2, ABTB3, ACAP2, ACBD5, ACIN1, ACOXL, ACSF2, ACSS2, ACTL6B, ACTN4, ACYP2, ADAM10, ADAM18, ADAM22, ADAM32, ADAMTS19, ADAMTS2, ADAMTSL1, ADAP1, ADARB2, ADCK5, ADCY8, ADCYAP1R1, ADD3, ADGB, ADGRB3, ADGRF4, ADGRF5, ADGRG6, ADGRL3, ADGRV1, ADISSP, ADK, ADORA2B, AEBP2, AFAP1, AFF2, AFF3, AFG1L, AFG2B, AGAP1, AGBL3, AGBL4, AGMO, AGO2, AGPAT3, AGPAT4, AHCY, AHR, AHRR, AIFM1, AK9, AKAP13, AKAP6, AKAP8, AKAP8L, AKAP9, AKT2, ALCAM, ALDH1A1, ALDH1A2, ALG6, ALG9, ALKBH8, AMBN, AMFR, AMPD3, AMPH, ANAPC5, ANGPT1, ANK1, ANK3, ANKFN1, ANKRD18B, ANKRD27, ANKS1B, ANO1, ANO5, ANTXR1, ANXA10, ANXA11, ANXA4, ANXA5, AP2A2, AP3M1, AP3M2, APAF1, APBA1, APBB2, APCDD1L, APOH, APOLD1, APP, ARB2A, ARFGEF3, ARFIP1, ARHGAP12, ARHGAP21, ARHGAP22, ARHGAP26, ARHGAP28, ARHGAP32, ARHGEF1, ARHGEF10, ARHGEF12, ARHGEF9, ARID1A, ARID1B, ARK2N, ARL17B, ARL6IP5, ARLN, ARMC8, ARMH3, ASAP1, ASB5, ASB8, ASCC1, ASCC2, ASCC3, ASH1L, ASIC2, ASRGL1, ASTN2, ASXL1, ATAT1, ATG16L1, ATG16L2, ATIC, ATP11A, ATP13A4, ATP1A2, ATP2B2, ATP2C1, ATP6V0E1, ATP9B, ATRN, ATRX, ATXN1, ATXN2, ATXN3, AUTS2, AVEN, AVL9, B3GLCT, BABAM2, BACE2, BACH1, BAP1, BBS2, BBS9, BCAR1, BCAS3, BCAT1, BCLAF1, BEST3, BET1L, BICC1, BICD1, BICRA, BICRAL, BIVM, BLK, BLM, BLMH, BMP7, BMPR1B, BPGM, BPIFB1, BRAF, BRCA2, BRD7, BRINP1, BRSK2, BSN, BSPH1, BTBD9, BTNL8, BZW1, C17orf67, C19orf12, C1D, C1GALT1, C2CD2, C5, C5AR2, C7, CA10, CA5A, CAB39L, CABCOCO1, CABLES2, CACNA1A, CACNA1B, CACNA2D1, CACNA2D2, CACNB2, CACNB4, CACNG2, CADM1, CADM2, CADPS, CALCR, CALCRL, CALD1, CALN1, CAMK1D, CAMKMT, CAMKV, CAMTA1, CAND1, CAPN12, CAPN3, CASK, CAT, CATSPERB, CATSPERE, CBL, CBLC, CC2D2A, CCDC117, CCDC146, CCDC158, CCDC170, CCDC178, CCDC186, CCDC3, CCDC40, CCDC47, CCDC50, CCDC61, CCDC7, CCDC73, CCDC88A, CCDC88B, CCDC88C, CCDC91, CCDC92, CCHCR1, CCNK, CCNY, CCSER1, CCT3, CD200R1, CD200R1L, CD244, CD2AP, CD80, CD9, CDA, CDADC1, CDC27, CDC42BPA, CDC42BPB, CDC42BPG, CDC5L, CDC6, CDC73, CDH10, CDH12, CDH13, CDH18, CDH2, CDH23, CDK12, CDK14, CDK5RAP2, CDK8, CDKAL1, CDKN2A, CDKN2B, CDNF, CDON, CDR2L, CEACAM16, CELF1, CELSR1, CENPP, CEP112, CEP126, CEP192, CEP250, CEP41, CEP57L1, CERT1, CFAP107, CFAP141, CFAP36, CFAP46, CFAP54, CFAP77, CFAP95, CFDP1, CFTR, CGAS, CGNL1, CHCHD6, CHD1L, CHD2, CHIA, CHLSN, CHMP3, CHRAC1, CHRNB3, CHRNB4, CHST12, CHST14, CHUK, CHURC1-FNTB, CIITA, CILK1, CKAP5, CLASRP, CLC, CLCN5, CLDN11, CLEC16A, CLIC4, CLINT1, CLIP1, CLK2, CLMN, CLOCK, CLVS1, CLYBL, CMBL, CMPK1, CMTM4, CMTR1, CNBD1, CNBD2, CNIH1, CNNM2, CNOT10, CNOT12, CNOT2, CNOT6, CNST, CNTN4, CNTN5, CNTNAP2, CNTNAP4, COA1, COBL, COG6, COL12A1, COL13A1, COL1A1, COL20A1, COL21A1, COL25A1, COL4A1, COL8A1, COL9A3, COMMD7, COP1, CORO7, COX15, COX4I2, CP, CPA3, CPA6, CPAP, CPB1, CPD, CPE, CPEB2, CPED1, CPLANE1, CPNE4, CPNE7, CPSF3, CPSF7, CPXM2, CR2, CRAMP1, CREB3L1, CREG2, CRHR2, CRISP1, CRISP3, CRLF1, CROCC, CROT, CRTC2, CSE1L, CSMD1, CSMD2, CSMD3, CSNK1A1, CSNK1G1, CSNK1G3, CSNK2A1, CSPP1, CTBP2, CTC1, CTDP1, CTDSPL, CTIF, CTNNA1, CTNNA2, CTNNA3, CTNND1, CTNND2, CTPS2, CUX1, CXXC5, CXorf66, CYTH4, DAAM1, DAB1, DACH2, DACT2, DARS1, DBF4, DCAF10, DCC, DCHS1, DCHS2, DCLK1, DCTN4, DDR1, DDR2, DDX31, DDX54, DECR2, DEFB107A, DEFB130A, DEFB131A, DEFB134, DENND1A, DENND2A, DENND2B, DENND5A, DENND5B, DENND6A, DEPDC4, DEUP1, DGCR8, DGKB, DGKD, DGKG, DHRS1, DHRS4L2, DHX15, DHX9, DIAPH2, DIAPH3, DIDO1, DIP2B, DIP2C, DIS3L2, DISP1, DISP3, DLC1, DLG1, DLG2, DLG5, DLGAP1, DLGAP2, DMD, DMRTC2, DMXL1, DNAH10, DNAH11, DNAH14, DNAH17, DNAH8, DNAI7, DNAJB12, DNAJC11, DNAJC3, DNAJC5, DNER, DNM1L, DOCK1, DOCK2, DOCK4, DOCK5, DOCK7, DOCK9, DOK5, DPP10, DPT, DPY19L3, DPYD, DPYSL3, DRC8, DSG2, DST, DTNB, DUSP16, DYM, DYNC1I1, DYNC2H1, DYRK1A, DYRK2, E2F3, ECM1, ECT2L, EDA, EFCAB13, EFNB2, EGFR, EGLN1, EHBP1, EIF1AD, EIF2AK3, EIF2B5, EIF3H, EIF3J, EIF3L, EIF4E2, EIF4G3, ELAVL3, ELF1, ELK3, ELOA, EMC2, EML4, ENG, ENOX1, ENPP2, ENSA, ENTPD1, EPB41, EPB41L2, EPB41L5, EPHA3, EPHA6, EPS15L1, ERAP2, ERBB4, ERC1, ERC2, ERCC1, ERCC5, ERICH6, ERLIN2, ERMP1, ESCO1, ESR1, ESRRG, ESYT2, ETFBKMT, ETV6, EXO1, EXOC4, EXOC6B, EXOSC10, EXT1, EYA4, EYS, F13B, F2, FABP6, FAM110B, FAM111B, FAM114A1, FAM131B, FAM135B, FAM153A, FAM163A, FAM167A, FAM168A, FAM174B, FAM222B, FAM234B, FAM3D, FAM53B, FAM8A1, FANCD2, FBN2, FBP2, FBRSL1, FBXL13, FBXL17, FBXL20, FBXO3, FBXW4, FBXW8, FBXW9, FCAMR, FCHSD2, FCMR, FDFT1, FEZF2, FGD3, FGD6, FGF12, FGF13, FGF14, FGFR1OP2, FGFR3, FGGY, FHIT, FHL1, FIP1L1, FKBP8, FLNB, FLT1, FMN1, FMN2, FMNL3, FNDC3B, FOSL2, FOXA1, FOXA3, FOXJ3, FOXK2, FOXN3, FOXP2, FRAS1, FREM2, FRK, FRMD1, FRMD3, FRMD4A, FRMD4B, FRMPD4, FRS2, FRY, FRYL, FSIP1, FSTL5, FXN, FXR1, G3BP1, GAB2, GABBR2, GABPB2, GABRA3, GABRB3, GADL1, GAK, GALK2, GALNT13, GALNT17, GAREM1, GAS2L3, GATA4, GATM, GBF1, GCN1, GDA, GDPD4, GEMIN5, GFM2, GFOD2, GFRAL, GHR, GIGYF2, GIN1, GKAP1, GLCCI1, GLI2, GLI3, GLIS3, GLRB, GLS, GLT1D1, GMCL1, GMDS, GMFG, GMPR, GMPS, GNB1, GNE, GNGT1, GNL1, GOLT1A, GON4L, GOSR1, GPATCH1, GPC5, GPC6, GPHN, GPI, GPM6A, GPR12, GPR156, GRAMD1A, GRB14, GREB1L, GRIA1, GRID1, GRIK2, GRIK4, GRIN2A, GRIN2D, GRIN3A, GRIP1, GRK5, GRM4, GRM5, GRM7, GRM8, GSE1, GSN, GSR, GSTM2, GTF2F2, GTF2IRD1, GTF2IRD2B, GTPBP2, GUCY1A2, GULP1, GYS1, GZMA, HABP2, HACD4, HAVCR2, HBG2, HBP1, HCK, HCN1, HCN3, HDAC7, HDAC8, HDAC9, HDIP1, HEATR4, HEATR5A, HEATR5B, HECW2, HID1, HIF1A, HINFP, HIPK2, HIVEP3, HK1, HMBOX1, HMGA2, HMGCS2, HMGXB3, HNF4G, HNRNPK, HOMER1, HOOK3, HORMAD1, HOXC11, HS3ST3B1, HS3ST5, HS6ST3, HSF1, HSF2BP, HSPA1B, HSPA5, HSPG2, IAH1, IDH2, IDO1, IDS, IER2, IFFO2, IFNGR2, IFT140, IFT80, IFT88, IGFN1, IGSF3, IKBKB, IKZF3, IL16, IL17RA, IL17RE, IL1R1, IL1RAPL1, IL1RAPL2, IL23R, IL26, IL2RB, IL31RA, IL38, IL40, IL6, IL6R, IMMP2L, IMMT, IMPACT, IMPG1, INCENP, INO80D, INPP4B, INPP5A, INTS11, INTS8, IPO8, IPPK, ITCH, ITGA6, ITGA8, ITGAE, ITGAV, ITGB5, ITGBL1, ITPK1, ITPR1, ITPR2, JAK2, JAZF1, JPH2, KALRN, KANK1, KANSL1, KAT2B, KAT6A, KAT6B, KAT8, KATNAL2, KAZN, KCNAB1, KCNAB2, KCNB1, KCNB2, KCNC2, KCND2, KCNG4, KCNH1, KCNIP1, KCNIP4, KCNJ12, KCNJ16, KCNJ6, KCNK1, KCNK10, KCNK5, KCNK9, KCNMA1, KCNMB2, KCNQ1, KCNQ5, KCNS2, KCTD2, KCTD3, KCTD8, KDM4B, KDM6A, KHDRBS2, KIAA0232, KIAA0825, KIAA1217, KIAA1328, KIAA1549, KIF13B, KIF16B, KIF1B, KIF23, KIF24, KIF26B, KIF2C, KIF3B, KIF5B, KIF6, KIFC3, KL, KLF12, KLF13, KLF3, KLHDC2, KLHL1, KLHL12, KLHL18, KLRG1, KLRG2, KMT2C, KMT5A, KMT5B, KNOP1, KPNA1, KPNA7, KRAS, KRT8, KRTAP9-3, KRTAP9-7, L3HYPDH, L3MBTL4, LAMA3, LAMA4, LAMB4, LAMC2, LANCL2, LAPTM5, LARGE1, LARP1, LCLAT1, LCP2, LCT, LDHB, LDHC, LDLR, LDLRAD4, LEMD3, LGR5, LHFPL2, LHFPL3, LHX4, LIFR, LILRB1, LIMA1, LIMK2, LIN52, LIN7A, LINGO2, LIPG, LIPM, LMF1, LMLN, LMNTD1, LMTK1, LNPEP, LNX2, LOC400499, LPAR1, LPO, LPP, LPXN, LRCH1, LRIG3, LRIT1, LRMDA, LRP1B, LRP3, LRP5, LRRC4C, LRRC61, LRRC7, LRRTM4, LRSAM1, LSAMP, LSM12, LTBP2, LURAP1L, LUZP1, LYPD5, LYRM4, LYST, M6PR, MACROD2, MAD1L1, MAGI1, MAGI2, MAGI3, MAJIN, MALRD1, MALT1, MAMDC2, MANBA, MAOB, MAP2, MAP2K4, MAP2K5, MAP3K12, MAP3K5, MAP3K9, MAP4, MAPK1, MAPK6, MARCHF1, MARCHF8, MARK2, MARK3, MAST2, MAST4, MATN2, MBD2, MBD5, MBP, MCC, MCM9, MCPH1, MCTP1, MCU, MDC1, MDGA1, MDGA2, MDN1, ME1, MECOM, MED11, MED13, MED13L, MED27, MED6, MED8, MEGF10, MEGF9, MEIS3, MEMO1, METAP1, METAP1D, METRNL, METTL16, MEX3A, MFHAS1, MGAT3, MGAT5, MGMT, MIB1, MICA, MICAL3, MICU1, MID1, MIDN, MIMS1, MINK1, MIPOL1, MKI67, MKLN1, MLIP, MLLT1, MLLT11, MLXIP, MMP16, MMP20, MNAT1, MNDA, MNT, MOB3B, MOCOS, MOCS1, MOGAT1, MON2, MOV10L1, MPP4, MPZ, MROH2B, MRPL23, MRPL27, MRPL48, MRRF, MRTFB, MSH4, MSH5, MSL2, MSRA, MSRB3, MTA3, MTAP, MTFMT, MTIF2, MTMR8, MTOR, MTPAP, MTR, MTUS2, MUC19, MUSK, MX1, MYB, MYBPC1, MYCBP2, MYH10, MYH9, MYLK, MYO10, MYO18B, MYO1B, MYO1D, MYO3A, MYO9A, MYOT, MYOZ1, MYRFL, MYRIP, MYT1, N4BP2, N4BP2L1, NAALADL2, NACAD, NACC2, NALF1, NARF, NARS2, NAV2, NAV3, NBAS, NBEA, NBEAL2, NCALD, NCAM2, NCK2, NCKAP5, NCOA1, NCOA2, NCSTN, NDFIP2, NDRG3, NDST3, NEBL, NECAP1, NECTIN1, NEDD4, NEDD4L, NEDD9, NEGR1, NEK4, NEK6, NEK9, NELL1, NEO1, NET1, NFAT5, NFIA, NFIB, NFIC, NFX1, NFXL1, NGEF, NGF, NHS, NHSL2, NIM1K, NIPAL2, NIPSNAP3A, NISCH, NKAIN1, NKAIN2, NKAIN3, NLGN1, NLRP12, NMNAT2, NMT2, NMU, NNMT, NNT, NOD1, NODAL, NOP58, NOTCH1, NOX4, NPAS3, NPFFR2, NPHP1, NPLOC4, NPM1, NPRL3, NR6A1, NRBP1, NRG1, NRG2, NRG3, NRIP1, NRXN1, NRXN3, NSD1, NSG2, NSL1, NSUN6, NSUN7, NTM, NTN1, NTRK1, NTRK2, NTSR1, NUBP1, NUCKS1, NUDC, NUDT2, NUMB, NUP133, NUP188, NUP214, NXPH1, NXPH2, ODAD1, ODAD2, OGDH, OGG1, OPA1, OPCML, OR2L13, OSBPL1A, OSBPL5, OSBPL6, OSBPL9, OTOP1, OXR1, P3H2, P3H4, PACRG, PAH, PAK2, PAK4, PAN3, PAPOLG, PARD3, PARD3B, PARP4, PARVB, PAWR, PAX5, PBRM1, PBX1, PC, PCCB, PCDH15, PCDH9, PCID2, PCSK5, PCSK9, PDE10A, PDE1C, PDE3B, PDE4A, PDE4D, PDE4DIP, PDE7B, PDGFC, PDGFRL, PDILT, PDS5B, PDZD2, PDZK1, PDZRN4, PEAK1, PEBP4, PELI2, PEPD, PEX5L, PFDN1, PFN1, PGAP2, PGLYRP1, PGLYRP2, PGM2L1, PHACTR1, PHACTR3, PHACTR4, PHF8, PHIP, PHKB, PHRF1, PHTF2, PI4KA, PIBF1, PID1, PIEZO2, PIGL, PIK3C2A, PIK3C2B, PIK3C2G, PIK3CD, PIK3R1, PIK3R5, PIKFYVE, PIP5K1B, PKD1L1, PKHD1, PKIA, PKIG, PKNOX2, PKP1, PKP4, PLAT, PLBD1, PLCB1, PLCB4, PLCG2, PLCH1, PLCXD3, PLD1, PLD5, PLEKHA2, PLEKHA7, PLEKHA8, PLEKHG7, PLEKHM1, PLEKHS1, PLOD2, PLPBP, PLPPR1, PLXDC2, PMCH, PNPLA1, PODXL2, POLB, POLD3, POLH, POLR1D, POM121, POMGNT1, POU2AF1, POU2F2, PPA1, PPA2, PPAT, PPFIBP1, PPM1E, PPP1R16A, PPP1R16B, PPP1R17, PPP1R9A, PPP2R2A, PPP2R3A, PPP3R1, PPP4R1, PPP6R3, PRDM5, PRKACB, PRKCA, PRKCH, PRKD1, PRKD2, PRKDC, PRKG1, PRKN, PRMT1, PRMT3, PROSER3, PRPSAP1, PRR3, PRR36, PRR5L, PRRX1, PRSS3, PRTN3, PRUNE2, PSD3, PSEN1, PSMG4, PTAR1, PTBP3, PTCD3, PTCHD4, PTK2, PTPA, PTPN1, PTPN12, PTPN13, PTPRB, PTPRD, PTPRG, PTPRN2, PTPRO, PTPRR, PTPRT, PUDP, PUM3, PUS10, PWWP2B, PXDN, PXN, PYM1, QRSL1, QSER1, QTMAN, R3HCC1L, R3HDM1, RAB11FIP1, RAB22A, RAB27B, RAB28, RAB3IP, RAB40B, RAB5B, RABGAP1, RABGAP1L, RABL6, RACGAP1, RAD51B, RALGAPA1, RALGAPA2, RALGAPB, RALGPS1, RALYL, RAPGEF4, RAPGEF5, RARA, RASAL1, RASAL2, RASSF8, RBBP6, RBFOX1, RBFOX3, RBL1, RBM14-RBM4, RBM33, RBM39, RBM5, RBMS3, RC3H1, RCN1, RDX, RECQL5, REL, RELN, REPS1, REPS2, RERE, RET, RFC3, RGL4, RGPD2, RGSL1, RHBDL2, RHOBTB1, RIMS1, RIMS2, RIN2, RIPK2, RIPOR2, RIPOR3, RMDN1, RMI1, RNASE11, RNF111, RNF114, RNF121, RNF145, RNF150, RNF180, RNF34, RNF43, RNGTT, RNLS, ROBO1, ROBO2, ROCK1, ROR2, RP1L1, RPA2, RPH3A, RPH3AL, RPL37A, RPRD2, RPS6KA4, RPS6KB1, RPS6KC1, RRBP1, RSL1D1, RSPH9, RSPRY1, RSRP1, RTF2, RTN4IP1, RUNX1, RUNX3, RUSC2, RXYLT1, RYR1, SACK1E, SAE1, SALL2, SAMD12, SAMD14, SAMD5, SARS1, SASH1, SAXO1, SAXO6, SBF2, SBNO2, SCAF4, SCAPER, SCEL, SCFD1, SCGB2B2, SCMH1, SCML2, SCN8A, SCNN1G, SCRIB, SCYL2, SDCCAG8, SDHB, SDK1, SDS, SEC63, SEL1L3, SELENOP, SELENOT, SELPLG, SEMA3A, SEMA4D, SEMA6D, SENP7, SEPTIN11, SERHL2, SETBP1, SETD2, SETD3, SETD7, SETX, SF3A1, SF3B3, SFMBT1, SFSWAP, SGCA, SGCD, SGCG, SGCZ, SGK3, SGMS1, SGPL1, SH2D1B, SH2D4A, SH2D4B, SH3BP4, SH3GL2, SH3RF2, SHANK2, SHC4, SHD, SHKBP1, SHOC1, SHPRH, SHROOM2, SHROOM3, SHROOM4, SIK3, SIN3A, SLAIN1, SLC11A2, SLC12A2, SLC14A2, SLC15A1, SLC16A10, SLC17A1, SLC19A3, SLC1A3, SLC20A2, SLC22A12, SLC22A3, SLC24A2, SLC24A5, SLC25A12, SLC25A16, SLC25A21, SLC25A28, SLC26A11, SLC26A2, SLC26A4, SLC2A13, SLC30A7, SLC35D4, SLC36A4, SLC38A10, SLC38A4, SLC38A8, SLC39A10, SLC39A11, SLC39A14, SLC3A2, SLC60A1, SLC6A18, SLC6A5, SLC71A2, SLC8A2, SLC8B1, SLC9A7, SLC9A8, SLC9A9, SLC9C2, SLCO5A1, SLFN5, SLFNL1, SLIT2, SLITRK4, SLMAP, SMAD4, SMAP1, SMARCC2, SMARCD2, SMC5, SMCHD1, SMG1, SMG6, SMIM14, SMOC2, SMS, SMYD3, SND1, SNTA1, SNTG1, SNX13, SNX27, SNX30, SNX9, SOCS4, SON, SORCS1, SORCS2, SORCS3, SORL1, SORT1, SOX5, SOX6, SP4, SPAG1, SPAG16, SPANXC, SPAST, SPATA13, SPATA6, SPATS2, SPATS2L, SPDYE3, SPECC1, SPEN, SPHKAP, SPIDR, SPINK5, SPIRE1, SPOCD1, SPOCK1, SPOCK2, SPSB4, SPTB, SPTBN1, SPTBN4, SRGAP1, SRPK1, SRPK2, SS18, SS18L1, SSC5D, SSH2, SSPN, SSTR5, ST18, ST3GAL6, ST6GAL1, ST6GALNAC6, ST8SIA2, ST8SIA6, STAC2, STAG1, STARD13, STARD3, STEAP1B, STEAP2, STEAP3, STK3, STK32B, STK4, STOX2, STPG2, STRBP, STS, STX3, STXBP4, STXBP5L, SUCLG2, SUCO, SUDS3, SUGCT, SULT6B1, SUMF1, SUN3, SUPT3H, SUSD2, SVOPL, SWI5, SYCP1, SYDE1, SYNC, SYNCRIP, SYNE4, SYNPO, SYNPR, SYT2, TACC2, TAF4B, TAF8, TAFA2, TAFA5, TANC1, TANGO6, TARBP1, TARS1, TASP1, TBC1D1, TBC1D10A, TBC1D12, TBC1D16, TBC1D22B, TBC1D30, TBC1D31, TBC1D5, TBC1D8, TBCCD1, TBCD, TBCEL, TBL1XR1, TBX19, TBX4, TBXAS1, TCAP, TCF12, TCF20, TCF4, TCF7L1, TCF7L2, TDRD1, TEAD1, TECPR2, TECRL, TEF, TEKT5, TENM2, TENM4, TENT5A, TEP1, TERF1, TESPA1, TET1, TEX11, TEX15, TFDP2, TFEC, TFR2, TFRC, TGIF1, TGM2, THADA, THOC1, THOP1, THRAP3, THRB, THSD4, THSD7A, THSD7B, TIA1, TIAM1, TIAM2, TJP2, TLE3, TLR5, TM9SF4, TMC1, TMCC1, TMCO4, TMEM108, TMEM117, TMEM120B, TMEM128, TMEM132C, TMEM132D, TMEM156, TMEM170B, TMEM217, TMEM248, TMEM26, TMEM39B, TMEM51, TMEM94, TMOD3, TMPRSS15, TMTC2, TMUB2, TNFRSF21, TNIK, TNKS, TNRC6B, TNS3, TOMM40L, TOR1AIP2, TOX3, TP53, TPCN1, TPK1, TPO, TPRX1, TPST1, TRAF1, TRAK1, TRAP1, TRAPPC9, TRDMT1, TRHDE, TRIM2, TRIM24, TRIM66, TRIM67, TRIO, TRIOBP, TRMT10C, TRNP1, TRPM1, TRPM3, TRPM4, TRPM8, TRUB1, TSHZ2, TSKS, TSPAN15, TSPAN3, TSPAN5, TSPAN8, TSPEAR, TTC13, TTC21B, TTC28, TTC7B, TTF1, TTLL10, TTLL11, TTLL9, TTYH1, TUBGCP2, TUFT1, TULP3, TULP4, TWSG1, TXLNA, TXNDC12, TYK2, TYRO3, TYW1, UBA2, UBE2D3, UBE2D4, UBE2E3, UBE2G1, UBE2K, UBE2R2, UBE3C, UBE4B, UBQLN1, UBR4, UBXN7, UCKL1, UGGT2, ULK4, UMAD1, UNC45B, UNC5D, UNKL, UPF1, UPF2, UPK3B, URAD, URI1, USH2A, USP28, USP40, USP44, USP48, USP50, UST, UTP23, UTRN, UXS1, VAPB, VARS2, VAV3, VCL, VDAC1, VDAC3, VEGFB, VMP1, VOPP1, VPS13B, VPS50, VPS8, VRK1, VSNL1, VSTM2B, VWA8, VWC2, WASF3, WBP11, WDR37, WDR7, WDR70, WDR93, WIPF2, WIPF3, WNK1, WNT5B, WSCD1, WWOX, WWP1, WWP2, WWTR1, XKR4, XKR6, XPO4, XPO7, XPR1, XRN2, XRRA1, XTBD1, YAP1, YLPM1, ZBP1, ZBTB20, ZBTB40, ZBTB44, ZBTB8A, ZC3H13, ZC3H18, ZC4H2, ZCCHC14, ZCCHC17, ZCCHC7, ZCWPW2, ZDHHC11, ZDHHC14, ZDHHC24, ZDHHC3, ZFAT, ZFHX2, ZFHX3, ZFP64, ZFYVE27, ZFYVE28, ZMAT4, ZNF134, ZNF165, ZNF197, ZNF217, ZNF235, ZNF254, ZNF264, ZNF337, ZNF341, ZNF346, ZNF365, ZNF385B, ZNF407, ZNF415, ZNF417, ZNF438, ZNF48, ZNF492, ZNF497, ZNF521, ZNF527, ZNF536, ZNF541, ZNF568, ZNF585A, ZNF618, ZNF649, ZNF664, ZNF674, ZNF675, ZNF680, ZNF710, ZNF736, ZNF787, ZNF804A, ZNF805, ZNF839, ZNF90, ZNF98, ZNF99, ZNRF1, ZNRF3, ZPLD1, ZSCAN5A, ZWILCH
